Paper: PMC10752377
Gene lists read by software from the paper's tables and supplementary files (Rummagene). Names were converted to human gene symbols, whatever the organism studied; row order is not kept.

Column: fendo-14-1279058.nxml--Gene_names
Caption: SNP belonged were further retrieved, and their details were summarized in a table ( **Table 1**)  Details of 58 SNPsTCF19GLIS3CCND2-AS1ARAP1ADCY5ZMIZ1GCKRFAM13ASLC30A8COBLL1MACF1PITPNM2,ENSG00000280381WFS1,ENSG00000286176KCNQ1MIR4432HGTLE1-DTPROX1,PROX1-AS1,ENSG00000274895PAMTHADAPIM3IGF2BP2ZBED3-AS1,ENSG00000284762,ENSG00000285000ADAMTS9-AS2HNF4A,HNF4A-AS1ANK1,ENSG00000253389KCNJ11HNF1ATM6SF2,ENSG00000267629GPSM1PLEKHA1TPCN2GCKPEPDHNF1BCDKAL1TCF7L2TSPAN8PRC1,PRC1-AS1,ENSG00000284946JAZF1RREB1ENSG00000286215
Genes (28): TSPAN8, GPSM1, COBLL1, TCF19, GCKR, PLEKHA1, PEPD, TCF7L2, CDKAL1, IGF2BP2, PIM3, SLC30A8, GCK, ARAP1, TPCN2, KCNQ1, FAM13A, HNF1B, HNF1A, JAZF1, ADCY5, GLIS3, KCNJ11, RREB1, THADA, MACF1, ZMIZ1, PAM
